Paper: PMC12274336
Gene lists read by software from the paper's tables and supplementary files (Rummagene). Names were converted to human gene symbols, whatever the organism studied; row order is not kept.

Column: 41598_2025_11845_MOESM3_ESM.xlsx-palmitoylationTerm-Unnamed_6
Genes (5): GLUL, HHAT, LRAT, SPTSSB, ZDHHC11
